Gene lists read by software from the paper's tables and supplementary files (Rummagene). Names were converted to human gene symbols, whatever the organism studied; row order is not kept.

Genes (1811): DCSTAMP, NSMCE4A, MECOM, GLRA1, MGST1, GPLD1, DDX5, THRAP3, SLC9A9, H4C5, DACT1, NOP58, PDHA1, DOCK7, TIMP1, HTRA1, ZWILCH, CD27, UBA52, RNASE10, SAV1, PLA2G4B, GABRA1, CLCF1, CTSL, AIF1, PRKCI, FKBP4, BBOF1, RASGRP1, DAB2IP, CEP152, GRIK1, GNG13, IL17RC, RNF8, ATP23, GOT2, SYT5, PLEK, BSN, PPP2R5B, ACVR1, CCL26, FAM89B, RPS10, PDE5A, RBP4, BMP4, SYNPO, LILRB3, PA2G4, NDUFS2, SULT1A1, ZC3H12D, EDN2, FGF14, PRKACG, KANK1, RXRA, ESYT3, TENM4, TATDN3, H2AX, ZNF217, PSEN1, COX8C, GFI1, WNT2, MMP28, CALM2, CSF1, SIX4, RANBP9, EIF4H, H2BW1, CARTPT, CCL3, TRPM1, DRD3, SRSF7, ACADVL, SNX1, FBXW7, GHRHR, FOXE1, KCNJ8, MKS1, PIBF1, PDK1, KLKB1, NOXO1, SERPING1, LMAN2, ALOX15, TRIM8, ISG20, WHAMM, STXBP5, CASP2, NKX2-5, STAT5A, SORT1, CASK, EFNA3, MAK, TFAP2E, COL4A5, HSP90AB1, PLA2G2D, PRKCE, IRAK4, RPL17, CYP3A4, FBXO9, FAS, OBSL1, SIRT5, GTF3C6, IL12B, CD209, PGF, BLOC1S6, KRT34, CDK5, TENM1, POMGNT2, MKKS, EIF4ENIF1, MIS18A, TRNT1, ATP4B, RPS15A, BNIP2, CATSPERD, MYOM3, PITX2, IFNA6, EIF3C, ANKLE2, TSPAN32, SAXO1, CEP290, CRB1, RPL4, INPP5K, SMARCD2, CHRNA2, BTRC, MSN, XPC, ITGA3, PRRG1, ACTR1B, IGLL5, SMURF1, STX16, H4C11, RGN, OLAH, RBPJ, HAUS4, HMX3, CETN2, RPS21, PPP3R1, GTF2F2, ACTRT1, KISS1R, SLC35D1, ARF1, SURF1, TRNP1, GOLGA2, ANKRD6, GGT1, ARAP1, EIF2AK4, ATP1A3, ACOX3, HLA-A, PKD1L1, ITGA2, PAN2, AGXT, ATP1A2, SH3BP2, FNBP1, CAPN5, LIMD1, CCT6A, ASPN, RPL10L, IP6K2, AXIN1, CNTFR, PPP2R3B, TRAP1, CCL24, HMGCL, DIAPH3, MCCC2, APOC3, CLCN3, CCND3, LRRK1, RHEBL1, KDM3A, PPP3CA, PLA2G5, OR1D2, PLK2, YES1, ITGAX, IL7, AGTRAP, TBK1, H2AC25, RPA3, TCF3, ITPKB, SGO2, BBS4, GDF7, PLXNA2, P2RY4, TMEM39A, PML, EXOSC7, RANGRF, BGLAP, TGS1, PLS1, ETNPPL, MAP1B, YWHAZ, MUL1, RAF1, ACER2, ACTR2, GHRL, CCN1, NUP85, H3C10, HAPLN1, ILK, HRH3, CCL4, RELB, CPT1C, PTPN22, RPS18, AP2B1, PARN, JUP, RPS6KA3, MAPK7, SCN10A, S1PR1, MYL2, GATA4, TFDP1, ST3GAL6, SHC1, PSMD7, NPHP3, BGN, PPP2R5C, GLB1, ESPL1, GPR161, HRH2, DYNLT1, COX7A1, HCN3, PHLPP2, SLC46A1, MLLT3, CCL25, ANTXR1, EDNRA, ZDHHC8, IFT81, SUPT20HL2, FOXRED1, ANGPT2, TNFSF14, PLA2G7, AGT, DDR1, EIF4E3, ERO1B, AP2A2, CCL2, FASLG, HMBS, GNG8, SPRED2, GADD45A, CSK, ITPR1, WDR19, STN1, OIP5, TRDN, PNPLA8, AMY1A, LINGO2, SENP2, CLEC4M, FOLR1, DPYD, DLG1, MYL9, CD164, SIK1, CYP4F2, PREX1, IRF3, WNT9A, FTCD, SPDYA, SRCIN1, LHCGR, RILP, UHRF2, PLAGL1, MAPK9, DYNLRB1, TRAPPC2, ADORA2B, LAMB2, BRCA1, APOBEC1, PPFIA1, NLRP2B, MMP13, CHM, PON1, H3C2, PRKCZ, SOX4, CDH23, PRTN3, TRRAP, CHCHD1, LILRB1, SLC15A4, H4C15, LMNA, OR4C6, GABARAPL2, SP1, TOP1, DHDH, H3C12, RNASEK, MAPT, RDH10, HMGB1, SLC7A14, APOA2, BRD1, NAT10, FGF12, SLC6A17, CDC27, PTK2B, TIMP2, TLR1, FXN, UCP2, CACNG5, RFNG, MARVELD3, IFNA13, MPP7, RBM39, TSPAN1, NDUFAF1, ARHGEF18, PRL, APBA1, ID3, PKD2, GNL3L, TAL1, ZBTB17, RIPK3, DDX3X, CDK4, ADAMTS5, PLD1, SERPINF1, CSF2RA, ADRB3, GPER1, ACTR3, PRDM13, HK2, APIP, DBF4B, CACNA1D, DUOX2, DAB2, TLR4, ZFP37, TSPO, OR56A4, CPT1A, TTC28, POLR2K, STK39, DDX20, GREM1, TMOD1, PPARGC1B, PKD1, CACNB2, CCKBR, GH1, EMP2, GNRH1, SUMO1, TBX20, ZAP70, B4GALT6, PSMD12, PSMB5, SERPINB9, UBA1, EIF1AX, AKAP5, TALDO1, GRM1, ADAMTS6, RPS27A, FN1, EXOSC10, VPS28, SDHAF3, AKR1D1, ATP2C1, HK1, PGLYRP1, GSK3A, BMPR1A, TNFSF12, TAB1, MBOAT7, FUS, CYSLTR2, HACD1, CXCR3, SPTBN1, DISP3, CPEB1, EXOSC3, CALM3, CSF3, RALB, ACVR1C, TRIAP1, PTPRB, ISLR, EDA, BMPR2, ITGA7, GLYATL1, PGAM5, SYK, RGL3, TERF1, OLIG2, MMP12, HBB, AP1M2, GAL3ST1, PPARG, GRIN2A, DDX1, IL22RA2, CDKL5, MYO6, XRCC2, NUP107, SLC7A6, GNAI2, SLC30A6, CD4, RYR2, STAT5B, CCM2, NLRC4, GRM7, ARHGAP10, APLP2, MSTN, DLC1, GIGYF2, DIO3, POLR3K, TRAF6, UBE2V2, HPCA, TACR1, DHX36, CDC14C, UROC1, ADCY10, CIAO3, USP7, CTC1, ABR, PAFAH1B1, NUP43, NFYA, ATR, GYG2, SRP54, TMC6, BABAM1, RAB7A, SNRPG, CD14, ITGA8, OSR1, CRHBP, NDUFB3, ARL2BP, C2CD4C, MARF1, CADPS2, GSPT1, PDE6G, EXTL2, FADD, SPEF2, CCR1, MAML1, CPLX3, TIMM9, SLC45A4, ZNF596, SMPD3, SLC5A11, SEMA4B, PSMD2, PTGES, ANXA11, PCDH17, AHNAK2, NOTCH1, OR2A5, NFS1, ADA2, PARD3, GDF11, INO80, ACTA1, MAPK8IP1, PTCH1, KCNAB1, CCDC22, SDF2L1, THOC1, ELMOD3, PRKAA1, NPFFR2, CD274, ITGB2, ELF3, TRPM4, PPP2R3A, RPL23, SPTLC2, GRK2, USH1G, CEP120, EDEM2, PTPN6, FGF1, SLAMF1, EZH2, MUC21, TDO2, IKBKB, ADORA1, NR4A3, SPTAN1, SLC38A10, CETP, BBC3, CA2, PPP4R2, POLR3F, EGR1, PLCB1, HSPA1B, RPL34, ATG14, GNB1, CTNNA2, AMH, STX4, PKN2, RBM4, NFATC2, APOBEC3F, PRKAR1B, XIAP, FTMT, HOXB9, PPIE, CENPC, STRADA, RAP1A, CNOT11, DCTN1, FSHR, CREB3, DAO, CTSC, DDN, FGR, PLG, CFL2, EPHX2, ATF6B, NPLOC4, PTPN13, TRAF2, PDGFRB, ACADSB, DNAJB5, SPAG16, ATP6V0C, GYPC, SETD1A, TNNC2, GTF2H4, VRTN, RAD18, EPHB4, SH2D1A, GDI1, NNT, ZDHHC24, SELENOK, NCOR2, SOX10, DECR1, SMDT1, KCNIP3, CD47, PTEN, FKBP6, SMC4, CTNNB1, MUCL3, CYP2A7, DCAF11, VLDLR, VEGFD, ECH1, NCAM1, GNRH2, AXL, NLK, PLCXD1, HSD11B2, PLA2G12A, PCSK1, METTL3, BIRC3, APOA1, REST, MBOAT2, BMP6, KLRK1, VEGFA, SLC6A14, DEFA1, TMED2, CD3E, UHRF1, ANGPT1, KCNMB4, KCNA3, CREB1, ADNP, PF4, WT1, AATF, S100A10, HPSE, MAT2B, PRMT7, MOAP1, NEU4, ACTA2, ZNF274, GDF1, CDH13, SP3, RAB1A, E2F4, NTF4, HLA-E, LITAF, TKFC, RAB11FIP5, CDC5L, H4C2, PIK3C3, SLC13A1, SH3GL2, RPL39, OFD1, CALM1, OPRM1, MAP1S, TGFBR2, IMMP2L, TEX11, TEK, HTRA4, PSMD9, TGFB2, POSTN, TRAPPC5, ALKBH4, TFIP11, FOXO4, BDKRB2, FBXL20, SKP1, PPP1CC, SETD7, CHEK1, H4C16, SLA2, ANGPTL3, COL2A1, ACOXL, PAX1, CITED1, USP39, SEMA3C, NUDCD2, PRKAR1A, ETV5, ADH4, RPS9, STING1, RPS23, MRPL12, CBL, GPI, ARHGAP21, GOLPH3, MAGI2, GAB1, MAPKAPK2, PSMB9, SERPINB5, BAX, RGS19, ALK, GHR, HADHA, MTMR2, KIF23, THG1L, ZNF143, CLDN10, GAPDH, RNASEH2B, OGG1, UBE2E1, CXCL11, LRRTM1, TNFSF13B, MRE11, SPDL1, JAK1, RPA2, PSMC6, SLC6A11, NDUFB9, PCBD1, CEBPA, EIF4E, IQGAP1, SLC6A1, TBX3, CNGA3, MAP2K1, LSM5, MYC, F2, OR2Z1, MYOF, PSMC4, RDX, GABRG2, COPB1, RPL19, P2RX3, DLX1, FGFBP1, FBLN1, PDGFA, GTF2A1L, CNIH2, VDAC2, ITGB7, CASQ2, SYNGR1, DPF3, LFNG, KCNJ16, RPL13A, PRKD1, PLA2G15, PER1, EDN3, PSMA7, CDKN1B, SUPT3H, RAPGEF3, ACAN, PPP1R3B, EML1, FAM162A, CALCA, TNFSF4, H3C6, DLG4, PIK3R2, SLC22A9, NDN, UBE2NL, INCA1, GPX3, TRPM2, KIFC1, ZC3H12A, HMGB2, TWF1, RNASEH2A, C2CD4A, PSMF1, RPS4Y1, TAC1, FAAH, G3BP2, ARID1A, DYNLRB2, UBR5, MFSD8, DVL3, PODXL, CACNG8, AQP7, ANAPC10, HEMK1, RNF43, SPINK4, ARFGEF1, MAGOH, POLE3, VAV1, NEFL, ACP5, SLC27A4, OR5C1, DAB1, POM121, CEP126, RUVBL1, TBP, FLNA, GNPAT, PSMB1, ASB8, CDC42EP5, RAB6C, ECE2, STK16, AHSG, HOXB13, SYNGAP1, GLRA3, PLA2G1B, TSSK3, SPHK2, POLR2J3, ING4, SREBF2, DPP10, MAP3K14, SNTG1, SPTSSB, TRPV4, PVALB, USH2A, HIC1, CUL1, BCR, ELOA, BMP2, TYSND1, OR8B12, ABL1, CDX1, RAC1, F11R, AP3B2, DECR2, GNG4, B3GNT4, PHOSPHO1, HDAC9, NFE2, ESR1, GTF2H5, SHANK3, CHST7, FNBP1L, PDE2A, FXYD3, WNT9B, MAP3K9, KEAP1, APOE, CDX2, SPTBN4, ACSL4, KDM2B, TBC1D2B, CCL23, EDEM1, PSME1, CAD, PLEKHM1, ABHD2, ZNF268, PTX3, GRIA2, UVRAG, NLGN3, EDN1, UBE2N, SARM1, CUL4B, SLC1A3, NPPB, SSTR5, KIF3B, CLU, ATG12, SLC24A5, RETN, PATZ1, ATG4B, SLC5A5, ATP6V0E1, PRKAB1, NLRX1, SERPINE1, LCAT, CYBA, GP1BA, UQCRH, CYB5R2, COL4A3, GLI3, MAPK1, SOX15, TLR7, ALOX12, GBP5, MAPKAPK5, PEX13, MEIOB, MORF4L2, UBN1, PHACTR3, GPM6A, METTL16, SLC16A7, KLHL32, S100B, XBP1, PAIP1, NDUFA12, DDX17, RPL39L, SETMAR, KDF1, GAS6, SERPINA5, KIF26B, DSG4, JAK2, CNOT7, PDCD6IP, GYS2, SUSD4, GABRB3, NOS1, IHH, RFC3, HEY1, PPARD, ARSA, CCDC40, PTPRZ1, CPNE1, AIMP2, DMBT1, IL36RN, EIF3F, RIPK1, PTPRN, FGF2, NDUFS8, NETO2, NRP1, RARG, MOGS, AKAP1, MGST2, MTA2, CERT1, SPRED1, CCR3, TADA2A, MIB1, FCER1A, H4C1, APOA5, SELE, RASAL3, CUX2, ARRB2, ELN, GATA1, ADRA2A, SLC9A3, NAA16, UBD, AGER, NYX, SLC7A3, ILRUN, FCGR1A, ZFAND2B, ACVR2B, SLC7A7, DVL2, OPN1LW, MAPKAP1, SERPINB13, CAV3, FOCAD, PSMB4, LTB4R, INSR, FABP6, OCRL, NMI, G6PD, CCNA1, DPEP2, IL13, MRPL9, SPACA3, STIM1, MIF, SLC4A2, ADGRL3, STOM, HIF1A, TLN1, CA7, ARPC2, SLC3A2, GMPS, CAPN10, MACC1, TAT, ENPP7, NRXN1, ABCC2, CENPW, GJA5, SMAD2, SELENOI, VANGL2, TGFA, AICDA, VTCN1, MMP9, FZD2, ZNF862, KCNH5, SNAPIN, BAK1, IL34, HYCC1, RFFL, SKI, RTEL1, RPL22, STX1B, TRPC4, SMPD2, MT3, RRAS, FAH, CIB1, SLC30A1, TNFRSF12A, NDUFB5, FMNL2, NPPA, AOX1, PHETA2, FOXC2, ZNF366, SLC2A10, LRRTM2, SLC9A6, SYT12, INHA, UGT8, MMRN2, SMAD4, HABP4, NUP54, LRTOMT, INHBB, SLC9D1, GNG3, HMGA2, PIGK, SYTL2, NME5, RAB8B, PDE4D, SLC4A3, MAP3K7, STRN, PLK1, ZMAT5, PHF1, STX18, RAB43, GNG12, HLA-DPB1, IQGAP3, IGFBP1, THOC2, MED11, ACSL3, SPAST, ANXA6, MED15, PSME2, MAPK11, SLIRP, DZIP1, FOS, FHL1, RAB38, WNT3, ENO2, PELI2, ZFAT, MYOD1, PRSS53, TNFRSF13C, THNSL2, MMP8, IFT52, GABRA5, TRIM27, TADA1, EPHA1, ZNF385A, PTPRD, KLHL24, WBP2, WNT1, BID, PDK2, AURKC, CHCHD5, TRMT61B, SLC26A9, RASSF2, CCR7, GORASP1, UGT2B17, CKM, UNC45B, ARG1, MYF5, LCE2B, LMTK3, WRAP53, LPL, PRDM1, POU3F2, ZNF280A, MAML3, FES, GPR143, TMEM35A, EIF5A, CCDC97, FZD3, CLASP1, ANGPT4, ITSN1, NR1H3, AASDHPPT, KLHL22, PKP2, ENPP1, TRMT112, RPS7, PPA1, PIK3CB, CTPS1, PPP2R1A, MARK4, ATAD1, TDRD5, NKX2-6, KDM8, COL6A1, C3AR1, POU5F1, KCNN4, CAMK2A, ABCA2, A1BG, DRD5, FNIP2, CXCL2, SOX9, STXBP2, FGB, ACTL6A, RAPGEF1, STAC3, NAGPA, TIGAR, ITGA1, WRN, ABRAXAS1, NODAL, MYH8, LGMN, ARHGEF39, SCYL1, NR1H4, NLRP12, SERPINC1, H3-3A, CDK7, NTN1, INSL3, UBB, NDUFA13, STC2, CASP8, AP3S2, MVP, TAF13, STEAP4, C1GALT1, MED18, TAF1, THBD, TGFB1, RARB, NKAIN4, POU1F1, SNX6, PUM1, FA2H, AKT1S1, CAMK1, CXCL13, SRC, KLHL1, SYT8, MYO9A, PRKCB, PSMA6, TOMM7, CACNA1F, ALDH1A2, SEMA7A, BDNF, RGS2, TPR, LPIN2, F8, PSMD10, ADRB2, PTGER4, TOR1AIP2, CFD, BCL2, CTSB, CSNK1G1, POU4F3, SKIL, ANAPC15, CX3CL1, SCP2, MCU, PDE10A, ITGA10, DEFB123, SCN3B, TDRD9, RAMP2, FOXP1, ZNF385D, RGS14, ITGB1BP1, EGR2, MAN1C1, CCDC78, APOBEC3H, JCHAIN, PF4V1, KIRREL1, PDPK1, OR2G6, GDNF, PKLR, SMARCE1, EIF2B2, CYP17A1, EDF1, HCFC2, NRCAM, KLHL10, DNAJB9, FTL, NRG1, MAPK3, SHANK1, HLA-C, AKR1E2, HIP1, LRRN1, PRSS1, BCL2L2, ZMYM2, ALDH5A1, ZNF93, PLA2G2A, SLC22A3, APLP1, NDFIP2, PAX2, ITGB1, ATG5, NUP58, PIAS2, MYH1, DNAJC5, SDC1, AXIN2, TLR2, RHOA, LDLRAP1, NCOA1, CNOT3, NCK2, BICD1, SKA2, RYR1, TNR, DNAJC1, NF1, CCL19, POLR2E, FAM170B, RASGRF1, PIK3CD, SLC8A3, KIF1C, BATF, TBR1, ATP6V1B1, UQCRFS1, PIK3R1, ZSCAN21, SUFU, ADRA1B, KRT86, HDAC4, NFKB1, DENND4C, SIK3, PCDHB11, SMAD9, DUSP7, CHRNA3, RAB14, CDK6, FECH, TDP2, OR10AD1, INHBA, TAF10, KCNS3, HYOU1, CHRNA6, ISL1, GTF2B, BRSK1, TBC1D10A, KL, AGTR1, EIF4A3, ARFGAP3, GALNT14, ANXA8, CD74, INCENP, NPC1, DLL4, ID4, MYH11, NLRP1, RAB20, CHL1, KIFC3, ERN1, CYLD, TARDBP, OR10P1, RPS6KA5, CARD19, TNF, PRKCD, BEST1, ADRA1A, UGT2B7, ANO1, CHRNA1, CD81, SH3BGRL3, POLE2, RAB3A, CACNB4, SYVN1, FAM20B, SLC35B3, APP, NKX2-1, HMGCS2, BTK, ATP9A, TUBGCP5, PAPSS1, BUB3, IL15, PRKCQ, FOXC1, SEMA6A, KRTAP13-2, DIPK2A, BCAS3, RPF2, NOS1AP, LTBP2, DNMT3B, NKX2-3, PLD2, RXFP4, ZNF146, CNTNAP2, CHGA, KCNG3, ERCC8, MID2, RPH3A, MTOR, WASHC1, KCNAB3, TRAM1L1, DRD1, TLK2, PHKA1, SIX2, SF3B1, HSP90AA1, MAP7, S100A12, IL18, RNASE13, PIP4P2, CALB1, PLA2G6, YWHAB, SEC14L1, AFG3L2, EPO, HFE, CDK9, GAP43, PAWR, MTR, H4C3, PAXBP1, GMCL2, RPL27A, VPS11, TPM1, PDE1B, NFATC1, TLR9, PDE1C, GNGT1, GRTP1, ERBB3, RARA, PIK3CG, CDC42, HGSNAT, RNF126, RYK, GPR68, IL17RB, BMF, ATP7A, H4C4, RSPH4A, COMT, ACVRL1, SHPK, PDGFB, TAPT1, REG3G, CHD5, NGF, TRIB3, CYCS, PTPRC, KGD4, UNK, TNFAIP1, LHX3, CFTR, CFDP1, TMPRSS4, PLCG1, POT1, RAD21, LDHB, SPINK1, DROSHA, HTRA3, IL6, SERPINE2, ITGB3, SPARC, USH1C, RTRAF, CRMP1, FABP1, RPL32, KASH5, TNFSF11, SMARCD3, RGCC, SNAI1, CEND1, SERPINA11, STRADB, CRK, SMC3, PYCARD, DRD2, CNGA1, NUP88, OSR2, ZBTB1, BAD, STOML2, PSMG1, GNG7, PROX1, ERBIN, MYOZ1, PYDC2, PRMT5, ATP6V1G1, ACE2, PPP2CB, OR6B1, HNF1B, DIRAS3, IDUA, ABCG1, PRKAA2, GNPDA1, SLC11A1, MDFIC, CORO1A, PRDX5, KCNJ2, NLGN2, RGS18, FANCL, DBNL, OPHN1, LIMK1, CDKN2A, EPHA3, DEFB103B, ANP32B, NRIP1, JUN, KCNB1, STOX1, SLCO3A1, MAP3K19, SYNJ2, PXN, ASIP, ZNF706, GOPC, WNT5A, RELA, FABP5, HLA-DRB3, PRM2, ADAMTS1, CASP5, ZFP36, ADCY2, HTR1D, TMEM79, MUC1, CER1, HYAL2, ACTR3C, LILRA3, RPL3, POU4F1, PASK, TIMM22, DERL2, ARL13B, EP300, SEC22C, CSGALNACT2, ATP5PD, TMEM33, VAV3, EEF2, ARHGEF7, IPPK, ADCY1, PRDM14, RPL11, DBN1, AKT1, CSF2, TFAP2B, MYH10, MLST8, CD40LG, RPS28, NDUFB1, AKAP9, TP73, GK, CDKL2, PTGER2, HOXD4, SLC35H1, RPL36A, FZD9, GNAT1, TECTA, BMP7, SYT15, SNAP23, IL23A, PCID2, UCN, SFRP2, KCNQ1, FDXR, TUBA8, SLC10A2, PPP4C, NUP205, RPL5, HDAC2, CDK1, CDK5R1, TTLL1, ABHD6, PCGF1, VPS4A, APOB, SF3A3, DDX46, SMARCC1, RGS3, PLXNA4, CPA3, INS, PLEKHA5, CD28, CHD1L, HCN4, ASB1, LDLR, TAP2, NPNT, GRIN1, STUB1, MRPS2, SWSAP1, PLAC1, PAK5, CYP7A1, KCNE2, PYDC1, CHAT, GOLGA3, NCKAP1L, SNX12, LPCAT1, COASY, ANKRD7, EMX1, SHISA8, IL2, BUB1, FOSL2, DAND5, REG4, SORBS1, CCNT2, H1-4, PIM1, SEMA4D, GALNS, VAMP3, LEF1, FSTL3, SH2B2, MTG2, ARRB1, PPP2CA, ALOXE3, TFAP2A, OBSCN, ZNF675, DAGLA, NOS2, PIDD1, B4GALT3, ERH, SNAP25, CLDN16, NTRK1, CREBBP, SYT16, RNF146, SLC25A10, PKDCC, FKBP1A, MRPL32, NTHL1, IL20RB, TAFA4, BIRC2, GSK3B, KCNJ4, SCN5A, OR10A4, KRTAP5-6, TGFB1I1, MAP4K4, VIT, SOX11, CD44, SIVA1, CENPI, PSME3, MTNR1B, UPRT, LYN, CNOT9
Column: pone.0200003.s006.txt--Unnamed_70

Genes (1795): CRPPA, PXN, TBC1D7, CSF3R, ARIH2, PPP2CA, KLF4, EXOC7, CADPS, NTN1, NKX2-3, TMEM178A, GABRG2, INPP5K, FOXJ1, GABRB3, GJA5, PTK2, ADGRF5, CTRB2, NDUFAF1, THRA, CPNE6, BRMS1, UNC13B, EPHA2, SLC45A3, ABCA2, UQCRHL, JUN, SPR, PLA2G3, CDKL5, AMELX, UQCRFS1, PAXIP1, PSMB6, FOXF1, SH3PXD2B, LIF, UNC5C, IZUMO1, VPS53, BAG6, KCNK5, CTSW, GDF2, RPP25, KL, NAGPA, RUVBL1, SPP2, NADK2, HLA-A, APOA1, CCL21, LZTS1, TSPAN17, DHDH, ADORA1, SELENOS, SECTM1, HPSE2, MB, CSNK1E, CDK1, CSF1R, SEMA3C, RPS9, NTHL1, VEGFA, ATP5PO, MCEE, ATR, GSTO1, TP63, PAQR8, AMFR, SLC8A1, DHX8, FEN1, ENPEP, SLC7A8, BAAT, PPT1, PDE4B, HGS, NHLRC1, DNAH9, SNCA, NOVA1, MOS, NOS2, LDLRAP1, TRIM67, CSK, HCAR1, CARM1, ANXA1, AP3D1, TFDP2, RPL30, BRINP3, CACNG4, ID4, ZC3H12A, KPNB1, RC3H1, P2RY13, AMH, SCARA5, KCNC4, DIAPH1, SLCO1B3, LRP1, DDC, ACLY, EXTL3, CD2, RPL41, STOML2, CFTR, BTK, PIK3R1, ADIPOR1, S100A16, XRCC5, UXT, PGLYRP3, DEFB124, SEMA3G, MEF2C, SLC24A1, CERS5, AMY1B, TEX11, MRPL18, TYMS, BEND3, NRP1, ARL1, PRPF19, SRMS, HAUS3, ASS1, IRX5, BRK1, SSRP1, B4GALNT4, ABCA1, CCL3L1, MGAT5, GGT5, CAPZA2, ZBTB17, CFC1, FZD5, CRH, BATF3, RAP1A, MKLN1, ITIH4, DSN1, ULK4, POU2F3, TBXT, MCUR1, MAP4K2, TMX3, APTX, LIPA, ABCD2, SDS, POU4F2, FGF13, PHYH, SLITRK6, TGS1, MSH5, GDF10, PGAP1, FBXL3, DDX1, CRP, CBR4, AQP5, YWHAE, SMO, NFYC, LIPG, SLC27A2, RAB27B, POC1B, HRH1, PINX1, E2F3, FAM13A, GDF5, IL7, MIF, MYO19, PLD6, LINGO1, APOE, PPP1R1A, PKD1, KLHL17, EZR, LPCAT4, ODAM, PLXND1, DRD2, VPS13A, BCOR, KCNQ5, TIGAR, ROBO1, ODAD1, COL28A1, ADCY3, POU6F2, CCDC22, CRTAM, RIPK2, BCAP31, PPP2R5A, SLC6A5, INHBB, WNT7A, BET1, ZP3, GTF2F2, EDNRB, HIF3A, SIX1, PIP4K2A, KNL1, PARL, WNT3A, SLC2A4, BICD2, FOXE1, NR5A2, WASHC2C, PDGFA, PDZK1, NTRK2, NDUFB10, IFT20, GCH1, HBB, CCNO, SORBS2, ITK, CUL1, FBLIM1, RPL3, HYAL2, ZFYVE28, NIPA2, DCP1B, NRGN, TNF, IKBKG, TNC, DLL4, ERCC4, UBASH3B, CHST6, SCGN, TGFB1, H1-3, ATP6V1G1, AQP3, ENDOV, CADM2, SLC5A6, SIX3, FLI1, SETSIP, HAUS6, HBA1, KDM6A, MTA1, CAMK2D, UBR2, NDP, OR56A1, NPRL3, MESP1, CEP76, PTPN2, TCF3, CBX8, MNX1, MOCS3, CRCP, BRCA1, E2F1, PRKCE, CCL8, PRND, RNASET2, PDE6B, NT5C2, DDX31, SNTG1, KIF15, PAFAH1B2, SOD1, WDR48, RGS16, SCMH1, ITGB3BP, KIF4B, GLI2, BUB1B, CRLF3, DLD, ADCY5, NFATC2, SSB, GNGT2, IFNAR1, WDR19, SYT9, ADI1, NFE2L2, PCYOX1, RBBP8, PNPLA7, ANO3, ABCA3, PLA2G4B, FOXP1, EMX1, LRP5, NKD2, MYO1A, PLA2G6, MYO10, MIXL1, MVK, TBC1D8, AGT, CXCL12, MTA2, TNFAIP3, SYT16, RBSN, FER, GRB2, FOXA2, BLZF1, CAPZA3, CD36, PLPPR5, PAM, NAP1L3, CXCR4, RUSC1, CYBA, WDR44, KCNQ1, ADAM2, KLK5, HADHA, DSG4, POLR2L, MAN2B1, TMOD2, SMURF2, HCK, MGAT4B, IRF4, NONO, ARV1, CHADL, NPC1L1, AGO1, USP15, ASB2, NKX2-8, DEFB103B, SLC7A10, SLC22A2, SQSTM1, ADRA2C, FAM111A, CASQ1, CSTF1, CST3, MR1, CPS1, MAPK3, THEM4, SPPL2A, P2RX2, SIGIRR, NOTCH1, SMOC1, OSR2, MCMBP, IRAK4, SLC30A5, RPL4, IL12B, RBM22, CTNNA1, FGFR2, PTPRU, BMP4, PML, POGLUT1, GOLGB1, CASK, TPM3, RPL7A, ARSI, HOXA2, ARHGAP32, EXOC3L4, ESRRA, GDPGP1, CALCRL, ZAP70, CAV1, PAG1, SYF2, PTGS2, PIK3CA, RAB7B, NXN, TLR3, DICER1, ENO2, PCDHA4, FCGR1A, PPM1E, GNG10, DUSP19, CLN8, HLA-DRB4, TMIGD2, LAP3, CA7, IFNA14, PFKL, ERCC2, ADAP2, ATP6V0A2, CSNK2B, PRMT1, PAK2, PPARD, CCDC13, ATP5MC2, KCNV1, BIRC3, COPB2, RNF25, PPP1CC, ATP1A2, GAB2, HP, ARHGAP1, RASGRP1, EIF3G, TRIP11, IDUA, SH2D3C, OR52N5, PLG, RPS7, ELAVL1, TIMM10, COL1A1, MARCKS, SPN, SHPRH, SPATA22, SLIT2, CHST4, ENPP6, PPP6R3, CYP2D6, ASB9, CCNH, CIMAP3, THRB, DLG3, RIPK1, BTBD10, OAS3, CENPO, BMF, SLC26A1, FCN1, CLIC3, DHX34, NOG, ADSS1, PIK3R6, PIK3CG, DVL2, PRKAG2, MRPS7, MTCL2, NUP62, MECOM, FOXF2, CACNG1, SERPINE2, TP53INP1, CCL22, CTDNEP1, PRCP, ACOT6, TFE3, COA1, ANKRD54, PTEN, TLR9, F2R, RPL34, F3, GABARAPL1, TIMP1, TRAF2, RUFY3, FZR1, PRKAA2, VPS39, PLCG2, DNM2, LAMB1, HLA-DRB1, GPR21, STK3, SLC5A5, CLEC12A, NAT1, ADGRD1, ESRP2, SCT, KIF14, ZNF830, SNRPD2, LEF1, OTX1, UQCRC2, PLSCR1, MGA, SCN2A, SOCS1, ASB4, INS, RTTN, HECTD2, SH3BP4, POGZ, SLC17A1, KCNK4, PEAK1, CDC123, TUBGCP3, MAP1LC3A, HID1, NEU1, TRIM28, SYTL1, NT5C1B, ACADS, CCL7, MC1R, GHDC, CCL14, AP3B2, P4HA2, MSR1, GSR, RAD52, MAPKAPK2, SFRP2, CNOT4, GPC3, CENPN, AQP9, ZNF207, TRNAU1AP, FGFRL1, GNG12, ORM2, TSSK6, IL10, ANTXR1, CPNE9, GNB2, SFRP5, CNGA3, NMRK1, SSTR2, TDP1, TEX14, LUZP1, ADAD2, PPARG, C3AR1, IMPACT, GALM, CDC73, RNF135, HSPA1A, SAA1, KCNS1, SLC26A3, NOCT, NCF2, MAPK10, CASP9, EXOSC9, FZD1, FGF5, UBE3A, HIPK4, GABRA1, CACNA1A, COX7A2, SELP, OR5D14, ANGPT1, BCL2, GOSR1, ANO1, AKR1B1, VASN, VDAC3, IBTK, PLAUR, MGST3, SLC29A1, OAS1, DISC1, ATP5F1D, RPL26L1, ADRA1A, PDE2A, LYST, AACS, UBE2NL, C4BPA, UNC119, QRFP, YWHAH, CCL11, LMAN1, SUMO3, GPR68, MTMR2, SCN4B, ACSM4, SEC24A, LSS, VANGL2, TIMM13, SERPING1, PAX2, PBX1, CNTN2, TACR2, RPL18, CEP290, SLC13A1, FGF17, USH2A, CTNNBIP1, PSMC1, TSHB, PPARGC1B, PSME2, LRP6, LIAS, LIPC, HMGA1, PPDPFL, PRKACB, LILRB1, JADE2, LEP, SRPK1, PPP3CA, GSDMD, PLEKHG4B, OR10J4, SREBF1, SHPK, TOP2A, GYG1, CEP192, SOX9, CELSR1, ARHGDIA, PGLYRP2, TTC21A, ATP7B, BCS1L, EFNB2, PPM1B, AREG, PARP3, MAP3K14, UGT2B15, PAX6, CACNA1H, CYP3A4, PTPRC, FHL1, PSMA7, MAP2K2, SLC6A4, IL6ST, ABI3BP, HLTF, FZD7, STRADA, SHH, PTGER4, CER1, HNF4A, MAPK9, CPT1A, LMOD1, TRIM37, YRDC, NFYB, TRAPPC10, RAD9B, SLC9A5, CD80, DNMT1, TRMT10A, DDX39B, RPS5, EPHB6, SRP72, GSTM2, APOBEC3H, IL9, CPT1C, CISH, SENP1, RNASEH2A, NECTIN2, CTNNB1, ILK, SYT4, RPL5, EXOSC4, BMP6, MDM4, SLC30A8, XCL1, SLC25A37, GRIN2B, ALG1, ARHGEF2, THOC2, RAP2A, ACSL1, HOXA11, LITAF, GDF6, ANXA13, PRODH, GPI, HLCS, ATG7, EPS15L1, FAU, DOCK9, HIPK1, H4C8, HELT, CDKN2A, ERBB4, BBS7, DTNBP1, RASA1, CCNB1, SIN3B, CSPG4, PPP2R1A, SLC30A3, FITM2, H2AC13, QDPR, SLC6A6, DPY30, CPPED1, ERLIN2, EVC2, SPI1, DDIT3, PSMC3, CALML6, PIK3C3, KCNA5, HSPE1, ZNF675, SLC38A2, IFNA2, SLC7A11, DDX19B, KCNIP2, HLA-E, CYP26C1, ZMAT2, FGFBP3, CCL5, SLC1A6, GADD45A, CD14, APP, VPS33A, SOX2, NCKAP1L, SLC19A3, PDGFB, ASAH1, CENPC, IQGAP2, PSMB8, CHERP, CAMK2B, CACNG5, LHX9, DVL3, IFT54, FNBP1L, VPS18, WNT10A, ADAMTS10, CTTN, DVL1, CLDN8, CDH1, PTPN4, GSS, RPN2, XRCC2, KCTD21, EIF2AK3, RBPJ, WFDC1, ZMYND8, GJD3, NDUFS7, ESYT2, MFGE8, FOXH1, RIMS3, PTGER3, RXRB, ABI2, KCNJ2, TNKS2, PDPK1, BOLL, ATP6V1C2, DOK7, EBF2, SNAP25, CD86, RNASE2, KCNT1, MTNR1B, DEGS1, SKA1, ELL3, SYT2, AMIGO3, SOX13, MYC, STAM2, MACF1, TTYH2, GADD45G, OR11L1, TSG101, KRT19, RPS27L, DNM3, HSPA1B, SOX4, PRKN, PKP2, FLT4, LAMC3, NCBP2, HSPA8, G6PC3, HKDC1, HCN3, RBX1, ABAT, MGP, CTNNA2, ZER1, CAV3, CRYAA, H2BC12, JAK1, TRIAP1, TSNARE1, GNG2, SEMA3A, SLCO5A1, CABIN1, KCNA1, MGMT, KCNH1, SHISA6, NKX3-1, GIGYF2, RB1CC1, ARFRP1, LRAT, DGKZ, KAZN, CXCL11, ZCCHC9, RPS27A, ALKBH3, TIRAP, NDUFA13, NTSR1, RPL12, E2F7, SPDYA, GZF1, NDUFB3, UGT8, PAK1, IL3, GLO1, TRAM1, CRIPT, INTS2, SETDB2, UBC, IL4, SGPL1, E4F1, FRMD6, SEMA3F, CYP1B1, SLC32A1, LHFPL5, WIPF1, DRD1, KIF26A, HSF2, TGFBR1, ACTA1, PSMB5, PDK1, CPLX4, IL1RAPL1, TRIP4, WNT3, NUP133, STIM1, CTSH, DYNLRB1, GORASP1, H2AC8, PATL1, ENAH, MEPE, AK1, PF4V1, SETD1B, AEBP1, MBIP, GRIA3, XPO7, CYP46A1, SYNJ1, ATP6V0A4, PRDX1, CDKN2D, DMD, AKT1, CLDN1, SMAD7, ATAD2, SCARF1, NELFB, TIMM23, SLC37A3, GK5, RAB40AL, HRG, AZU1, ARX, NOA1, GSN, SPTLC2, DAB2IP, CORIN, NAA20, IL1RAP, SLC8A2, KHDRBS3, ACSM1, SORL1, THNSL1, OGT, BHLHE41, COPS5, METTL3, CHKB, HEXB, AKAP1, PHLDB2, LZTS2, ANKLE2, SPIRE1, NSUN2, GNG5, LRRTM1, SLC38A4, VPS54, GUCY1A1, IGFBP3, WNT9B, EGLN1, MUC1, HYAL1, SH3GLB1, NEK6, PROM1, SAP18, INTS5, GRM2, CXCL8, ITGA3, DNMT3B, MAPK13, ULK1, CXCL3, GPER1, HMGB1, TRH, OSTN, CLDN23, GTF2H2, PHKG1, EIF3K, MAP6, DPEP1, CNR2, HCN4, PLA2G10, ELOC, SNX12, ALOX5, PRKAR2A, SLC17A9, TRAPPC2, NDN, COX6B1, BIRC2, PAWR, COMT, HTR5A, CD209, MRPS10, C5, ASTL, ADCYAP1R1, AASS, NRG1, SLC19A2, SRI, CNOT6, KIF2B, CTSA, PLD2, PRKCSH, PLOD1, C8orf44-SGK3, SERPINB9, FUCA1, CYP3A7, PF4, ZNF169, SLC35D1, UCP2, MNAT1, COX6B2, SPINK1, ASPH, EFTUD2, SMC1A, MICALL2, ITGB8, FADD, COBL, CHCHD3, OR9A4, LATS1, HSPD1, TNFSF11, THBD, GCLC, NPBWR1, VRK1, SLC6A18, FGFR3, REST, EDNRA, SLC39A8, PRKCI, MYL2, SLC35A3, PANK1, RACGAP1, CHMP7, RASAL1, NDNF, CHRD, REC8, AICDA, COP1, KCNS3, EHHADH, SRF, H1-1, TRAF6, RP1, TGFB2, F12, ZFPM2, SYCP1, HNRNPD, ISL2, PELI1, RAB11FIP5, GJB4, JAK2, PRELP, FGF2, ASMT, UTS2R, TMX4, CALCA, PINK1, ANXA7, B4GALT2, PI4K2A, ADM, TTLL3, RGR, KRTAP2-4, NLRP5, LRRK2, CNOT7, BCL3, KCNA2, RPA3, SDHA, UST, GAL, IL1A, MECP2, PYCARD, AP2A1, POLR1A, GPR132, RPL36, LARS2, DDHD2, FGF19, SCN7A, ETFDH, ADCY2, HDAC1, NACC2, ME1, FYN, SIN3A, DNAH7, RAET1G, MRPL27, DDX5, ACVRL1, HMSD, HMGXB4, LDB1, RAB20, EIF2AK4, ZNF304, BBS2, ACAD10, TPPP, GLS2, TMED9, SOCS5, H6PD, PPP2R5C, PAFAH1B1, ATP7A, AGPAT1, CDK5R2, LCLAT1, NELL1, GAL3ST3, FNTA, CACNA2D2, PDIA5, ITPKB, LGALS3, CDKN1A, CDK5R1, RPLP0, UBE2V2, PAH, MKNK2, PRSS2, TTK, FXYD3, PIGF, DST, COL4A3, LGR4, BCL11A, PRDX6, RARA, PSMD10, NUP107, ATP1B3, CDC26, PDE3A, CALB1, CARD8, JUP, USP2, IL31RA, HACL1, RCC1, MMACHC, H4C6, PTPRS, TBL1X, ATP13A2, CLEC7A, RPL24, PCMTD2, CDC25C, MAP3K2, HTR1E, PSME3, LAT, DYNLL2, NDFIP1, STAT5B, P2RX5, RANBP2, SEC24B, E2F5, CHMP4B, HEYL, H4C5, CCNT1, PDE10A, CRHR2, ACVR1, ARF6, MED1, ARL8B, PRAMEF6, CCN1, KIF21A, NKX6-2, CSF2RB, MPC2, SEMA5B, SYT8, COMMD3, CD59, KPNA4, RPS17, OR4D9, PSMD6, CHRNA7, SLC35A5, CELSR2, CD37, NDUFB5, LTA4H, CHST11, IL18, CPTP, WASL, LAMP3, ATP6V0D2, HOOK3, SCRIB, SNX11, SCN5A, TRPC1, GRK1, CHMP2A, CYP7B1, INSR, CACNB3, NFKBIE, SMARCAD1, PTPRN, GNRHR, FGFR4, APOA2, TFAP2A, GBA1, MOAP1, HLA-B, RDH13, CADM1, GPRC5B, EFNA1, PABPN1, U2AF1, OTUD6B, ERC1, PIN1, VAV1, MTERF1, ACSS1, ID2, IL6, RAB10, STRAP, PSMD1, ZDHHC8, PRKCG, SHOX2, DCTN4, NEDD4, IRF1, OSBPL11, UCN2, NLRP3, HSD17B1, CARHSP1, ALDH1A2, PIK3R2, TULP1, RPH3AL, HSPA4, FARP1, TESK2, VPS4B, REG3G, SKIL, FLT3, UGT2B4, PTK2B, SPAG8, DLGAP5, PRLR, CIITA, NUP54, CDK6, HCFC1, TLR2, CAMK2A, RB1, CRADD, IRS1, EGF, MYL4, TNFRSF13C, RAN, MEN1, WAS, GLYAT, HRAS, CD79A, F9, SALL1, GSTP1, PTN, SRY, ISG20, SMC5, DHX30, VASP, POLG, ABCC4, CR1, IRF7, CYP17A1, ABL1, MESD, ADAMTS1, P4HA1, POLR2J2, NUP98, TMED4, MSL1, CHRNA5, FGA, KCNU1, HOXD9, PIH1D1, HPCA, ARC, CELA1, GNG11, KCNE1, PRKRA, H4C9, FRS3, TSGA13, MYF6, PSME1, SMAD3, LRIT3, ADA, NOS3, NR0B1, TFAM, KCNA4, PSMC6, THOC1, RYR1, GCNT2, SUMO1, METTL2B, PLXNA3, CDC42, CNOT6L, INHBA, KCNJ16, PLPP1, DLX2, GALR2, CFAP126, IGFBP6, SMC6, IFNGR1, KDM3A, MAPK14, ACR, OTOF, CTSV, GLRB, CREB1, IL5, ACVR2A, C3, POLRMT, NFIB, SYT17, CITED2, ERCC3, EPB41L5, KRTAP2-1, OPRK1, TMEM161A, SGTA, NTSR2, MORF4L2, SOS1, PRKCD, PFKM, POSTN, SOX7, KRTAP5-1, HSPA1L, CDA, PRMT7, HIP1, GGT1, PBX3, EREG, VTI1A, DNM1, FHOD3, HSPH1, NBPF3, GNRH1, TRIM72, MRPL3, CALR, RPS11, ELFN1, OGDH, UGT1A9, CPSF2, SLC25A10, SATB2, OPN4, OR10AD1, DEFB115, IDS, NIFK, AARS2, PDCD7, RAB35, HAVCR2, TBC1D12, CTHRC1, ITGA1, LYN, BAG4, CD27, RPS6, AURKA, TBC1D21, HES1, UBB, TAF3, SHTN1, AMHR2, FANCI, OXTR, DAP, CHMP1A, CNR1, ITGB3, RAC1, BBS4, SMAD2, CAV2, B3GNT9, CHCHD10, MICU1, BCL11B, APEX1, MRPL46, UBE2I, CATSPERD, EDEM1, PRKD2, PSMC5, KIF20B, RNF4, ERMN, NEFH, MED4, CDX1, EFNA4, SLC26A2, NIPBL, DRD3, IL23R, PDGFD, GNA13, DLL1, PSMD8, NUP153, FBXW7, GATA4, GREM1, MVB12B, ARHGEF6, MYL3, RFC3, H4C13, EP300, FKBP1A, BCL6, DNASE1L2, AGGF1, GUCA2B, IL7R, SETX, POLR1H, KDM4C, TSPAN13, SNRNP200, KBTBD8, OR5B3, HSPA2, CYP2J2, PPBP, CPLX2, RPL39, UBE2L6, MRPS6, UGT1A1, DGKD, KMT2A, PRPF31, UBA52, ATM, RALBP1, ECT2, ARPC2, SMN2, GSK3A, FRY, B4GALT1, ADCY1, TACR1, KCNH5, BPHL, MAP2K7, MPV17L2, KLHL12, PXDN, CAPN10, ESCO2, NEURL1, EPHA3, SZT2, ATP6V0D1, GLP1R, BMP8A, MYLK, ADCY4, RAB7A, THBS1, IDO1, SMURF1, PCDH9, PSMD13, TRAPPC8, JPH2, MUC4, IRF9, PTPRO, FGD4, H4C3, SPTBN4, C2CD4C, HSPB1, PMF1, OR5B2, MYOD1, RFX3, SLAMF1, CHRNA10, LZTFL1, ACADSB, IL13, GRM7, TERF2IP, ATP2B3, DRD5, CCT8, WNT16, TSPO2, PPP1CA, GAP43, RPS24, CCDC47, OPRL1, NUP155, PLA2G4C, TMOD1, TCIRG1, HDAC2, H4C4, PCNA, IGF1, RPS6KB1, FCRL5, MTOR, ALDH1L1, ODF2L, COMP, FCGR2C, WNT1, SYT10, B3GNT7, POU2F1, PHF2, KAT2B, PPT2, PTPN6, SMUG1, GM2A, NPM1, SETD3, PRKAA1, IHH, OFD1, BAD, VAPA, MAP3K11, DPYD, SLC2A1, PICALM, BID, CCL19, B3GAT3, TAF11, LRTOMT, NDRG3, TSPAN2, CTSO, OR4C46, KCNC1, EAF2, HOXB1, INPP5B, PITX2, ESR1, SLC9A3, NDE1, CDK5, TOMM20, PHACTR2, IFNA16, WNT5A, TLR7, INPP5E, ANO2, CD28, PRR3, GOT1, KIF2A, IDH3B, ACKR3, GNL3L, CYP19A1, PKIB, SRC, ARHGAP22, MAP1A, GSTA3, BEX3, MAPK8, TINAGL1, RPS8, RBBP6, AURKB, PSMC4, PTPRF, COG7, TUT4, UGT1A10, AGTR2, VSIG1, AVP, CAMKK2, EIF2S1, LHX1, H3C4, TRAPPC9, TRHDE, GOLGA2, ATP1B1, CHST15, POLD4, NUDT7, CORO1B, WDFY3, SLC16A3, THAP7, TIMP4, FXR2, PIEZO1, TBC1D5, CYLC1, NMI, ETV5, SMPDL3B, SERPINA1, H3C10, BMPR2, SFRP1, ATXN3, NSDHL, OCRL, AIF1, UGT3A2, MAP2K1, MYO1F, NAA11, WASF2, PIDD1, NUP85, IGFBP4, MMP7, TMPRSS6, RAE1, FUZ, FLT3LG, APC2, SIX2, CLOCK
Column: pone.0200003.s006.txt--Unnamed_71

Paper: PMC6049916 (part 22 of 145)
